Paper: PMC5583216
Gene lists read by software from the paper's tables and supplementary files (Rummagene). Names were converted to human gene symbols, whatever the organism studied; row order is not kept.

Column: fpls-08-01419.nxml--Gene_symbol
Caption: 30S, 40S, 50S, and 60S subunits, indicating an extensive reprogramming of ribosomal synthesis (Table **2**)  Transcripts encoding ribosomal proteins were overwhelmingly down-regulated in Citrus sinensis in response to infection by CTV-B2/CTV-B6RPS5RPS6RPS9RPS10RPS17RPL3RPL5RPL9RPL13RPL15RPL17RPL18RPL21RPL24RPL34RPS27RPS21RPL35RPS4BRPS20BRPS24BRPS25ARP1RPL15ARPL37C*RPL18AARPL37A
Genes (20): RPL13 RPL15 RPL17 RPL18 RPL21 RPL24 RPL3 RPL34 RPL35 RPL37A RPL5 RPL9 RPS10 RPS17 RPS21 RPS25 RPS27 RPS5 RPS6 RPS9
